Paper: PMC12133569
Gene lists read by software from the paper's tables and supplementary files (Rummagene). Names were converted to human gene symbols, whatever the organism studied; row order is not kept.

Column: 41375_2025_Article_2566.nxml-Table_1-Alternative_names
Genes (6): CD276 CD86 CTLA4 LAIR1 PDCD1 TMIGD2
